Paper: PMC9087589
Gene lists read by software from the paper's tables and supplementary files (Rummagene). Names were converted to human gene symbols, whatever the organism studied; row order is not kept.

Column: fgene-13-878036.nxml--Gene
Caption: cis-elements or miRNA-targeting sites. Detailed information of this part of SNVs is listed in **Table 3**  Information of filtered SNVs in the coding region of dopamine-related genesRGS8PPFIA4LAMA2GNA12ADCY6TSPOAP1PALMFLNA
Genes (8): ADCY6, FLNA, GNA12, LAMA2, PALM, PPFIA4, RGS8, TSPOAP1
